Paper: PMC7367377
Source: Rummagene, which extracts columns of genes from supplementary tables. Genes are given as human symbols even where the study used another organism, and not in the table's order.

Column: 12885_2020_7157_MOESM2_ESM.docx-5-Genes
Caption: Cox regression analysis. The overall information of the 258 patients was listed in Table **S1**  Additional file 2 Table S1. Summary of Patient Cohort Information. Table S2. Top 20 Most Enriched Functions of the 1063 Functional Genes. Table S3. Top 20 Most Enriched KEGG Pathways of the 1063 Functional Genes. Table S4. Top 20 Most Enriched Functions of the 185 Core Functional Genes. Table S5. Top 20 Enriched KEGG Pathways of the 185 Core Functional Genes. Table S6. Twelve Functional Genes Associated with the Prognosis of COAD. Table S7. Thirteen Functional Interactions Associated with the Prognosis of COAD. Table S8. Eleven Genes Related to Colorectal Cancer
Genes (12): CHMP4C, CPT2, DUSP14, FGFR2, GRIA3, KDM1A, NFE2L1, STMN2, TBL3, TGFBR3, TPM2, WDR1

Column: 12885_2020_7157_MOESM2_ESM.docx-7-Genes
Genes (11): AJUBA, BOP1, CCND1, CCNP, GTPBP4, HDAC2, MET, TRIB3, UBE2I, UBE2S, WNT2
